Paper: PMC11178629
Gene lists read by software from the paper's tables and supplementary files (Rummagene). Names were converted to human gene symbols, whatever the organism studied; row order is not kept.

Column: 10096_2024_Article_4823.nxml-Table_5-ST_type
Genes (13): KLF6, DENND2B, IL24, ST18, CADM1, ST13, ST7, ST14, CD82, CRYBG1, RECK, SDCBP, MMP11
